Paper: PMC6323216
Source: Rummagene, which extracts columns of genes from supplementary tables. Genes are given as human symbols even where the study used another organism, and not in the table's order.

Column: mmr-19-02-0967.nxml--Genes
Caption: As shown in **Table II**  Induction of OSKM expression by DOX treatment altered the expression levels of associated genesJAK2Cyclin-B1CDK1SKP2BCL-2BAXCaspase 3Caspase 9P53
Genes (5): SKP2, TP53, BAX, JAK2, CDK1
